Source: Rummagene, which extracts columns of genes from supplementary tables. Genes are given as human symbols even where the study used another organism, and not in the table's order.

Genes (5): GPANK1, PRB3, CLIC1, C6orf47, BAG6
Column: gels-09-00326.nxml--Code
Caption: viability was also evaluated and the obtained result was illustrated in Figure 5 and **Table 5**  The percentage of breast cancer cell viability measurements as a function of the incubation period for all modified hydrogel systems compared to either free drug solutions or untreated groups, taking 200 μg/mL as a fixed concentration for all groups24 hG1G2G3G4G5G6

Paper: PMC10137886
